Source: Rummagene, which extracts columns of genes from supplementary tables. Genes are given as human symbols even where the study used another organism, and not in the table's order.

Genes (8): CELF1, HNRNPU, LBR, MYEF2, PTBP1, RALY, RBM15, SPEN
Column: f1000research-6-11393.nxml--Crosslinked

Paper: PMC5373437
